Gene lists read by software from the paper's tables and supplementary files (Rummagene). Names were converted to human gene symbols, whatever the organism studied; row order is not kept.

Genes (7): GAPDH, XCL2, TNFRSF4, FABP5, PRDX1, ANXA1, IFNGR2
Column: 12672_2025_Article_3074.nxml-Table_1-Gene

Paper: PMC12214095
